Paper: PMC11515918
Gene lists read by software from the paper's tables and supplementary files (Rummagene). Names were converted to human gene symbols, whatever the organism studied; row order is not kept.

Column: ADVS-11-2405421-s003.docx-1-Antibody
Genes (11): HSPA5 PTK2 GMFG GAPDH XBP1 IER2 ITGB1 DDIT3 PCNA YAP1 MMP2

Column: ADVS-11-2405421-s003.docx-3-Antibody
Genes (7): SPP1 ITGB1 HSPA1A KRT19 DNAJB1 IER2 CD68
